Paper: PMC13799280
Gene lists read by software from the paper's tables and supplementary files (Rummagene). Names were converted to human gene symbols, whatever the organism studied; row order is not kept.

Column: v1.xml-Table_2-Function_Pathway
Genes (15): ALDOB G6PC1 IGF2 FASN SORD G6PD KHK PSAT1 LDHA ACACA LDHB SLC2A5 AKR1B1 HMGCR BAX
